Source: Rummagene, which extracts columns of genes from supplementary tables. Genes are given as human symbols even where the study used another organism, and not in the table's order.

Genes (33): ABO ALG2 ALG5 ALG6 ALG9 B3GALT2 B3GALT6 B3GNT2 B3GNT8 B3GNT9 B4GALNT3 B4GALNT4 B4GALT1 B4GALT3 FUT3 FUT7 GCNT2 MGAT1 MGAT2 MGAT3 MGAT4A MGAT4B MGAT5 ST3GAL2 ST3GAL4 ST3GAL5 ST3GAL6 ST6GALNAC2 ST6GALNAC4 ST6GALNAC5 ST8SIA2 ST8SIA6 STT3A
Column: mmc2.csv--Unnamed_0

Paper: PMC12513015
